Paper: PMC7168832
Gene lists read by software from the paper's tables and supplementary files (Rummagene). Names were converted to human gene symbols, whatever the organism studied; row order is not kept.

Column: 12929_2020_Article_639.nxml--Gene_symbol
Caption: list of proteins obtained following algorithmic analysis is presented in Tables 1, 2, and **3**  SEQUEST search results of LC-MS/MS analysis of DENV-3 binding protein on CHME-3 cell membraneGNB2L1RPL7AYWHAEVDAC1VAPAATP5C1VDAC2CLTBCDK1ANXA5PRKRAATP6V1E1PHB2EFHD2VAPBCDK2VDAC3SLC25A5SLC25A6PHBRPS4Y1YWHAQ
Genes (22): VDAC2, SLC25A6, PHB2, CLTB, RPL7A, ANXA5, VDAC1, YWHAE, VDAC3, EFHD2, RACK1, PHB1, PRKRA, YWHAQ, ATP5F1C, CDK2, VAPA, SLC25A5, RPS4Y1, ATP6V1E1, CDK1, VAPB
